Source: Rummagene, which extracts columns of genes from supplementary tables. Genes are given as human symbols even where the study used another organism, and not in the table's order.

Genes (1992): ALDH4A1, PDGFB, MRPL36, KCNA7, PIP4K2A, EHMT1, MAP4, SERPINB6, RNFT2, ZNF789, ARRDC2, SLC27A1, NKPD1, SIN3B, SAR1B, YIPF1, DNALI1, MRPL30, EHBP1, PPP2R5B, ZDHHC7, N4BP3, NDFIP2, EHD2, CLCN7, RPL24, PDIA6, BEST4, ZNF839, G6PC3, HHIP, TEK, SLC2A1, SMARCA1, DDX1, DDX11, CEP135, RRBP1, PIF1, CEL, OTOS, RPRM, AQP11, SLC37A3, YAP1, DTL, NCAM1, SGO1, PRMT1, LAMA5, MAP4K4, SIRPA, COPB2, ZSWIM4, LRIG3, NHP2, QPCT, AP1M1, PRSS57, FOXRED2, PRKCA, TCF3, CCDC78, MYL4, PPP1R14A, NDC1, AP3D1, HSD17B2, POGK, ERAL1, RANGAP1, MRPL47, CDO1, UQCC2, CELF5, H4C8, TPST1, ZFYVE1, SEMA3F, LPP, TFPT, NUCB1, IRX6, KAZN, PKDREJ, SOSTDC1, SPPL3, ADGRB3, SURF6, CNNM4, APOL6, H2AC11, KIF13A, STX16, MNS1, PNKP, CARD11, ADAT3, SLC16A1, LDLRAD2, HNF1A, CTBP2, KAT6A, PYCR1, RAVER1, CTSD, GPR25, CHD8, VOPP1, WDR1, EIF3L, HEXA, SERAC1, PARD3, AEN, MVB12B, MYH13, SAT2, EXOC2, ATP5F1D, RAB7A, SPG21, BEX3, NCOA3, SMAD7, XKR6, RPS7, ARHGEF10L, TNNT1, CCT6B, XPO7, ZSWIM3, DAOA, ABCA3, DSTN, RPTN, KIF16B, CUL4A, SLC6A6, TMEM259, MDH1, DLC1, KIRREL3, ESYT2, ID1, CDC27, MDN1, TARDBP, GRIN2D, GRHL3, ZNF236, SLC25A38, TAOK1, CLPTM1, LRP5, DOCK7, SYNE1, CBLN4, WNT7A, KCNN2, CALCR, NOC4L, MGAT4A, TESMIN, STEAP4, RMI2, PDXP, RNF19B, KLHL14, ZNF500, BCL2L13, BAIAP2L1, EMSY, CAPZA3, NUF2, SPC24, KRT18, KLF2, ANAPC4, RGS14, INSR, CCDC88C, PPL, REEP6, NLN, ATG101, MRM1, ZNF432, MANSC1, PTPDC1, FLT4, NELFB, ARHGAP17, SHISAL2A, FMN1, NARF, ATP6V1C2, PLIN2, GPR132, GNG7, RUFY2, ZNF628, OPN1SW, CTXN3, DUS3L, PCSK6, AKR7A3, KCNF1, SMURF1, TM4SF20, SLC2A2, SCAF4, NUMBL, ARHGEF3, RHOD, TSFM, FBXO45, RPS3, ARL11, GSPT1, PLCB3, TEKT4, NCLN, PMF1-BGLAP, DENND5A, LHX2, RCBTB1, CACNA1A, PBX1, MAPKAP1, MRM2, ITCH, STT3A, RFPL4AL1, ZNF121, PROC, ATP6V0E1, PPARA, COL27A1, POLR1F, BCL7B, RNF34, AICDA, GPD2, CRBN, ARHGAP27, PKNOX1, FUT8, DHX33, DPPA3, PATJ, ZNF623, BOD1L1, FAHD1, PEPD, TMC7, POLE, CSNK2A2, MYO1C, ANO8, ZNF683, LRRC17, CDHR3, AATF, GREM2, PKIB, CLDN4, NPIPB2, CMIP, UBA3, HMGN4, TSHZ3, EXOSC10, MRPL4, VMP1, ARHGEF1, RAB40C, BHLHE40, ZNF496, ALDH2, ZSCAN5B, CARNS1, DBX2, STRA6, TDRP, PRDX5, CRAT, PLXNB2, ZNF444, GPR156, GPRASP1, NDUFA3, TIMD4, CNBP, FNDC10, CRELD2, RBM45, GEMIN7, ATG14, SLC13A2, TCEA2, ZNF74, RELB, PTS, TRMT44, SRSF3, EEF2, GLYR1, H2BC13, BLOC1S1, PRDM15, CCDC85C, DGCR8, HIGD1A, CCT4, SYT14, POGZ, KLHL10, DISP1, DDX47, KMT2E, INCENP, MAP4K1, CNTRL, GDI2, NAGK, PHLDB3, ACAD10, ZSCAN5A, TUBA1C, ADRA1B, MCUR1, APOC2, ADIPOR1, DPH3, ZNRF4, MPV17L, FSD1, FBXL12, TOX4, MMS22L, UBE2T, KCNT1, SLC29A2, PCNT, FRMD8, CLPB, LHFPL7, SETD4, AFF3, EEF2K, LY6E, SF3B5, ERCC1, EML4, HIF1AN, NCBP2, ZNF383, EED, SRCIN1, DPH1, KLHDC7A, EHD1, KSR1, TBC1D2B, KCTD20, KEAP1, PRPSAP1, PLET1, BATF, SP9, LRRC8C, SRGAP1, MFSD2A, RAB8A, CALHM3, VSNL1, FAM174C, FBXW7, SEC11C, ABCC6, GABRB1, WDR5, SNU13, SNCAIP, CSTB, CPN2, GRM4, TOM1, DCAF4, SLC10A1, PTPA, B4GALNT2, GABBR2, OSBP, DHX37, ELP6, SMC1A, SRSF7, OSCP1, TMEM214, PSEN2, MAP2K6, PIGP, SLC1A5, NUDT16, ECHDC3, NBPF1, VPS33A, PSMD12, ZNF564, SART1, FCHO1, CPA5, NICOL1, ZNF26, GNA15, AGPAT4, TYRO3, PRDX6, DKK2, ARPC1B, TUBB3, FNBP4, ABHD2, FAM13B, USP29, MUC16, CACNG2, ARHGAP31, MAS1, AIDA, LUC7L3, ARAP1, SLC34A3, REC114, LCN12, EIF2B3, PRKAG2, LONP2, RHOF, PAXIP1, ZKSCAN8, CYP20A1, SLC7A10, TPST2, SRCAP, ZNF358, DDX27, GTF3C1, MAPK9, ZNF275, RLF, TMEM163, EPPK1, CKB, DCAF15, PDE4C, PPP6C, PARP2, TECPR1, THOP1, CCDC66, SLC36A3, SLC12A4, RHBDF1, STAU1, HRC, LILRA1, PLEKHA3, ZCCHC2, ACTR1B, POLR1G, ZMAT2, PGAM2, NPVF, SLC18A2, NFATC2, HSD17B14, HAUS4, ULK1, TECTB, ACTB, CALCOCO1, FOXI2, RNPS1, GINS3, CTSF, CDK3, HORMAD1, BANP, PRDM16, STAM, ZNF845, NUFIP1, DPP6, LEFTY2, CHMP5, PARP1, IL1R1, MLANA, CDK19, SLC7A13, FBXW2, PIK3IP1, KLHDC8B, CLIP1, GTPBP3, ZNF260, RNF213, FANCD2, TMEM127, SBNO2, KISS1R, HES7, PLCH1, ADA, AHCY, CSNK1A1, SPG7, MRPS18C, ADPGK, BLTP3A, PLEC, GADD45B, TSPAN16, UQCRC2, SGSM3, BHLHA9, RXRA, GNA11, STK40, RCC1L, FBXW5, PIP5K1C, EPHB1, SDHB, SKI, SEC16A, FAF2, PTP4A1, CIAO1, DAO, POLR1D, GALK1, RUVBL2, KRT7, EPS15L1, GLCE, NSD2, RIPK4, IDI2, ZC3H3, UBE2R2, CDC42BPG, ARHGEF17, CACNB4, NOP56, EFNA2, PHF21B, ZNF226, BOD1, WDR74, TNFRSF18, FEM1A, ZNF135, PPP2R2C, MAL, CNOT12, LRRC25, GCFC2, MYL10, NEFH, POFUT3, MRPL19, C2CD5, ZBTB7A, SLC27A4, AKAP1, NFATC2IP, NAP1L4, RPRD1B, UFD1, EGLN2, HMGA1, ATF7IP2, FNDC3B, IZUMO4, CABP7, ADRA1D, CEP72, EP300, MFAP5, MORF4L1, VTI1A, AVPI1, DUOX1, SETMAR, VPS11, SYNPO, DPRX, HDAC10, GDF7, BCAS3, SAFB, C16orf89, S1PR4, PPP2R5C, CXXC4, SMC3, TEAD1, FOXN3, EBF3, CAPRIN1, KIF5B, IGF1R, IFNA21, LRRC70, RHOU, OCM2, IARS1, AFDN, EDN3, TNIP2, SPTSSB, BBC3, FANCA, PDE5A, LARP1, SUB1, OPTC, WFIKKN1, MAPRE1, FGD6, PELI2, AIF1L, OR6S1, R3HDML, ITGAD, LMTK3, NDEL1, PALB2, RHCG, CALD1, MXRA7, EIF4EBP1, EIF2B1, ASF1A, CCNB1IP1, TNS1, CCDC107, CEBPB, PLIN5, TARS2, TBC1D10C, OBSCN, DDX41, LITAF, ZBTB35, PSD3, STK38, ZNF554, CEACAM16, HTT, SDR42E2, COPRS, DHCR7, HSPB7, ARHGAP8, ERC2, PPP1R7, CREBRF, ZNF311, MR1, LYZL1, TMEM144, ABLIM2, COL6A3, DOK3, RPUSD2, IFT52, ZNF791, F11R, TNFRSF17, BHMT2, ATXN1L, AFF1, FIGN, HSBP1, STX18, LAMP1, SPAG9, RPL13, ANKK1, CCNT1, TYK2, YWHAG, NTMT1, NOL11, IFT43, MISP, ANKRD11, ACTN4, PYROXD2, CES3, ARL5C, GAN, FAM20C, GPAM, GAP43, SCAND1, MYO9B, SPRY4, APOB, TG, ADCK1, ELAVL3, RETREG2, SPIN1, TSACC, ZNF746, AHNAK2, CARF, SH3BP4, TSPAN11, GTF2H5, LDLRAD4, TAF8, SMARCA4, PIGZ, GPR149, GPHN, STEAP2, GSAP, SLC6A16, ADORA2A, RDH11, ZNF615, BCL6, PIEZO2, CAMKK1, AMOTL2, TFR2, GABRB3, UNC13A, ST6GALNAC6, ST3GAL2, KLK10, GPX6, ABCG4, NIBAN2, IRF7, ZNF605, ID4, ZFAND4, SPSB1, SIL1, RBBP6, TXN2, SAXO4, TRIAP1, ANO1, MTHFD1L, AURKC, FAM187B, FOSL2, COA8, EXD3, ORAI3, LMAN2, LHFPL5, UHRF2, TEX29, TMEM178B, LRRFIP1, NUCKS1, SNRNP35, SLC46A2, MPC1, LIN28A, MRPS30, FBXO31, SLC25A20, SMAD6, P2RX2, TMEM186, NMRK1, LCN15, PTPN3, FBF1, DNPEP, SHF, PPIAL4A, CHCHD7, ZNF181, ASAP2, NXT1, CALML5, CWC27, CSNK1D, PDAP1, KATNIP, GPR50, NTN1, SLC12A8, RAPGEF1, MRAS, NINJ1, WHRN, PLA2G6, SYNC, PRRC2B, IL6ST, NOTCH1, AXIN2, SLK, AGTRAP, ZMIZ2, FASN, TSPAN31, PLLP, ATP2A2, SLC13A3, LASP1, ADGRE2, CDIP1, EIF3K, MSH2, RCSD1, FOXK1, MYO1F, FBXW4, ADGRA3, ZNF678, PLCD3, TRIM41, ARHGAP21, SWAP70, OAT, ANO7, ANXA3, PDZD7, PGF, SETD1A, DNMT1, ZBTB40, SLC8B1, ENOX1, RAC2, SLC26A8, SHISAL1, METTL8, KCNJ4, NUMB, ALX4, CELF2, SLC1A7, ZNF557, FARS2, RAI1, TRIOBP, PPIL4, RAB14, PDPK1, SOCS4, MGAT5, IRX3, YJU2B, QRSL1, PDE6A, CD81, ZC3H4, NAA35, RAB11A, FAM53A, ANAPC5, MFSD1, HYAL4, ANGPTL8, NSG2, MOAP1, ABCD1, ECHDC2, ADARB2, THAP12, FHOD3, CSNK2A3, KMT5A, RAB24, INTS1, PFAS, RPE65, ARRB1, TNFRSF8, CDH20, SUPT20H, RTN1, ZNF416, NTSR2, ITIH3, ZNF341, RPL37, PSMB3, ZIM2, SEMA4C, SYT5, SUSD3, GRK3, CHRNE, VPS33B, DOK7, PTK7, WDR41, VPS37D, KAT5, USP5, PTGIS, TNFSF11, COL23A1, DIPK1B, AK8, STARD13, ZSWIM6, MAP3K1, CAPS, XBP1, MDM4, CDH15, GIPR, PHF21A, CILK1, CCAR1, KLF6, LTA4H, ZZEF1, ST13, LDLRAP1, RDH8, AP4E1, ASAP1, HMGCL, C4BPA, ANP32A, OLA1, IFT57, RNF217, RASGEF1C, TACC1, SAE1, SEMA7A, KHDC1, CRIM1, MANEA, LMTK1, GALNT12, FOXO6, CELA3A, EBI3, QTGAL, AQP3, APOL1, BTD, TTI1, CCDC180, CEP85L, CDKN1A, DDAH1, HTRA1, SETD7, JAK3, NRBP1, BAZ1B, AAK1, SULT2B1, CUX1, RRP9, LATS2, RBM20, SPINK8, BTN3A2, ADCY1, LETMD1, OGDHL, INAFM1, MYDGF, TLE5, MRPL58, OR4E2, TRIM27, PSMG1, CELF4, ZNF703, RPLP2, NDUFA10, PLTP, ZNF302, KCNK3, CLCN6, TSGA10, IGF2, TPCN2, CD48, ATP2C1, TIAM1, TPO, TMEM167A, HECW1, SLC11A1, KXD1, KMT2D, UBE2QL1, STON2, ZFP36, GRIK1, FARSA, SRP9, XPO6, MSRB1, VWA2, CRLF1, NPNT, SLC5A10, DLL1, AGBL1, TIMM22, BCL9L, HCFC1, DOCK1, CCBE1, TRAPPC8, USH1C, HSPA6, HPD, BCL10, LCA5, CALR, SIAH1, ULK4, TMEM39A, ECT2, COX17, PRR5L, SCARB1, ROGDI, CRISPLD2, NPTX2, BCL2L1, METTL24, CHCHD6, HNMT, TGDS, TEX14, CEP44, BPTF, NXPH2, WWP2, PLD1, LRP8, NLRP1, JAG2, ACP5, SGPP1, FAF1, CDRT15L2, RNMT, DNAJA3, DYSF, CLDN34, RAD17, FOXF2, WNT8A, MYH10, USP7, MRTO4, DBF4B, ZNF274, AMTN, UACA, SSNA1, CHD9, DCST2, RPS6KA2, VMAC, DCP1A, LBR, ATP5MJ, ATP8B3, ARID3A, SAMD1, LYPLAL1, ZNF653, WDR81, SRPRA, SCD, CAPN7, SLC35D4, TNFRSF14, NEUROG3, RAD51, GAS7, BLOC1S5, CTU2, ZCCHC18, FOXR1, ZNF664, UBE4B, COMMD3, TIGD4, MYH9, TMEM86B, SDC4, MKNK2, PCSK1, TOM1L2, UBN2, ZMYND8, MED21, MARK4, PRSS27, CAPN2, RASGRP2, PIGG, M6PR, SYT8, GCN1, CLTCL1, GPRASP2, TENM3, PTPRF, EIF2A, NFIC, TCEANC2, AKR1A1, METTL25, PTTG2, SNRPC, OR9G4, FADS6, NUDT13, NRN1, TIA1, SERTAD1, SEC24B, SEL1L2, DPH5, TCF12, ERRFI1, ATG10, DNTTIP2, ETFA, LMF1, RNF8, PRAME, GTF2IRD1, PDIA4, NAIF1, NECTIN2, ALKBH1, IGSF9B, TMEM222, DOLK, NEMF, BLOC1S4, CDIPT, LAIR1, RAD9A, RNF112, NIPAL4, SCRIB, PDXK, APOL5, MYNN, USP39, CBX5, MAP2K2, RBAK, DYRK1A, SUN1, FGF19, ZFP90, LSM6, SIK2, AP3B1, MS4A15, YPEL2, FOSB, MCL1, SPTBN1, USP26, SLC5A5, UNK, BNIP3L, MMP17, DNAJC3, EARS2, E2F7, ARHGAP5, WDR19, MRGPRD, KIF1A, EPN2, ESM1, MGARP, MDH2, ARID3B, GOLGA3, SMTN, TCEAL8, TOMM20, CA10, TBC1D9B, ANXA6, CFAP298, SYT10, POP4, SMCO4, RPS6KA5, PPP1R27, PINLYP, OR1D5, KRABD3, DAZAP2, SLC35B1, SDK2, KLK1, MELTF, SSTR3, AFAP1, H1-8, FLYWCH1, WSB1, RBM27, CTTN, PTPN2, ORAI2, SIKE1, HFM1, LRRD1, TANGO6, HSD17B1, FGFR2, OTOP1, STMN1, CIDEA, SAMD4B, ZNF646, PRM1, HOXC13, BPNT2, TBC1D26, HHIPL2, CFAP410, KIF26A, USPL1, USP9X, ATP13A1, DCTPP1, ARHGEF40, IMP4, ATP8A2, KCNRG, RBX1, APOBEC3H, XXYLT1, PROCA1, KDM4A, HOXD10, OVOL1, B4GALNT4, IKBKB, NUP210, LAMC3, ILF2, H2BC11, NEURL1, RGL2, PRKDC, ADARB1, ELK3, SH2D3A, KCNK6, ADGRB1, TMEM204, FOXK2, MCM5, CHST12, NISCH, ARPP21, SMIM20, GADD45GIP1, SNX21, PTPMT1, DYM, GPKOW, TFAP2C, C1orf115, COL16A1, UBE2Q1, SRRM4, CTC1, GOT2, SP100, FLT3LG, DOHH, WASHC3, ABCF2, TTYH3, PLXNA4, ATR, SGSM1, RWDD1, DNMT3L, AKR1D1, SATB2, STK24, TTLL11, DBN1, SERINC2, PTPRG, PTP4A2, UBASH3B, ANKRD62, MAP3K9, MYC, CENPN, PIP5K1A, PRDM7, TEF, RBM43, SEZ6L, SDHC, GALNT13, LYPD6, RANBP6, CD28, ST8SIA3, H2AC7, TRIM71, NAMPT, SIPA1, BZW2, CDYL2, RANBP17, SCFD1, H2AC17, RBMS2, GTF2H1, NUP188, NOD2, ESRRB, OR13A1, TMEM167B, TRIM47, YWHAQ, RILPL2, GRPEL1, METTL16, CLDN16, PUM1, EML1, ERGIC3, ABCC4, PPP4R4, PFKFB4, OR2V2, LAMA4, STMN3, FAM171A1, DSTYK, CBFA2T3, MTHFSD, CAPN1, AP3M1, ZGPAT, FOXE1, VPS53, CLEC4M, PEX12, SYNE3, QRICH1, LRFN4, MAU2, CPEB3, CDC42BPA, AK7, PAIP2B, VRTN, PADI2, UBD, ZNF207, AKAP14, SLC37A1, ZNF2, EIF4G1, CGN, DIRAS1, GARNL3, MRPL13, TEX2, WDFY1, TFAP2D, MYO1G, SCLY, NKX2-1, MED22, PPFIA2, POLA2, PSMB7, AGPAT5, NSDHL, IFT81, NPHS2, FCGR2A, ZNF516, RASGRP1, PTPRS, PAFAH2, NETO2, RND1, BCAR3, POP5, ID3, ATP5MG, CCDC125, RBBP9, TSPAN3, OR1E1, MRPS28, PELP1, OVOL3, KLF16, MED30, CHKA, CATSPERE, PER1, P3H4, CCDC182, JUP, C10orf105, OSBP2, TNIP3, IQCE, E2F6, MSX2, SYNGR1, ZNF329, BTN1A1, NT5M, TRABD2B, CBR1, HNRNPF, RPS12, MRPL33, H2AC12, RPS29, CPAMD8, DFFB, CDR2, GNG5, GOLGA5, NDUFB1, HSD11B2, TRMT61B, LEO1, TRIP13, LRSAM1, BAG3, LYSMD4, NID1, NECTIN1, UNC5B, ZFAT, MUC20, SOX8, DTNBP1, SUGP1, SLC9A1, TNPO2, SIRT1, PNPLA6, TCOF1, ATP6V0B, BBS4, MYH14, UBR2, SH3PXD2B, HMOX1, HIGD1B, SH3RF3, G3BP1, MTX3, SEMA6C, OR10H4, BRD3, ITPA, MIA, ARRB2, TMED1, NDUFS7, C16orf54, B3GLCT, CACTIN, CEP295NL, SBF2, DHDH, DNAJC5B, OASL, RPTOR, YIPF2, PIGC, ZFP64, SOCS7, GNB4, PIDD1, DDI2, CTAGE1, RING1, SLC1A4, XRCC2, PCDHGA8, HECTD3, SPOUT1, MLXIPL, CD74, CCNE1, TRIB3, GLG1, GREB1L, SSH2, CTDSPL2, ERCC4, KDM4C, UMODL1, FCGR3B, KCNQ1, ENAH, GALNT9, ITIH5, MTCL2, PRPF8, PGPEP1, MOS, GGT5, ARID5B, GANAB, NME9, ADORA2B, CTSH, DHRS1, EGR1, GRID2IP, PLIN3, HDGFL2, CACNA1H, COPS5, TUBB4B, KLF14, NPRL3, SET, UBIAD1, ATG3, CLASRP, SEPHS2, CHRM2, RAB5B, SERF2, PRKAR1B, VPS26A, LYAR, TRIO, SLC39A4, MED13L, CNIH1, C1QTNF6, GTSF1L, OBP2B, KIF12, GZMM, ZNF7, UBR1, CTNNA3, RHBDL2, OR4D9, LMNB2, METTL13, UNKL, NUDT14, CCK, LRRC32, INF2, MXD4, OR2B2, ZFP36L2, IFNGR2, DENND2A, TRIM32, RABEP2, POLR1A, CCNL1, AEBP2, DEPDC5, HIRA, TMCC2, BLK, NUP214, KCNK13, SLC30A10, HEMK1, PILRB, TIPARP, MED10, AP2S1, ESD, THNSL2, ACTR10, TRIM7, CAMSAP2, TMCC1, TECPR2, TBX3, BMP4, TINAG, CTDNEP1, CD83, SPTBN2, GPR42, NCAPD2, DDX39A, SNRPE, DBI, SETD3, SORL1, LPCAT1, S1PR2, AGAP1, CMTM7, AARS1, SPNS3, LIMD1, VASN, MATR3, ZFP36L1, RHOT2, EIF4EBP3, QSOX1, OAZ3, CEP19, ZNF655, SMARCC1, RPH3AL, SEC14L4, SLC1A1, TPM4, RPL23, NDUFV2, PRKACA, ZMAT3, DAPK3, FXN, RASD2, ODF2, SKOR1, PHLPP1, TNFRSF1A, LRIG1, DIP2C, ENG, NLRC5, NUP50, DAG1, DPF1, SAMM50, MAEA, KMT2C, ASXL1, GALNTL5, BTNL3, DNAAF5, GNA13, RBM17, EPHB3, ZCCHC10, VWCE, EMILIN3, TMIGD2, LYRM7, MSRB3, NEDD4L, GDF6, SOAT1, TLE1, SPOP, PRR5, ASCL2, CCDC3, LINGO3, SDC3, MEX3D, MAPK10, STARD8, EVI5L, MAP2K3, ROM1, SGCA, TACC3, SGPL1, CEP152, RAP1GAP2, EFNA3, SERPINF1, CWF19L1, PAICS, TTC28, DGCR6, SEMA6B, PLD3, DUSP29, ZNF436, RAPGEF6, MYO10, CCDC70, HMG20B, ASB10, HM13, OSBPL8, AP1M2, PITRM1, GLTP, SQLE, NFE2, GFI1B, H2BC17, SHANK2, DPM2, SCAND3, CCL22, ECM1, AFG1L, PDS5B, CRB1, MOB1A, RNF222, NMNAT2, ADGRV1, NDUFAF8, ILF3, FAM163B, PTP4A3, CXCL12, HRCT1, PAMR1, ATXN10, ANKS1B, TEX101, P2RX7, ZHX1, CYBC1, HDAC2, GALK2, LPIN1, DUSP4, KDM4B, SEC23B, HCN1, PHF20L1, CRHR2, CBLN1, PPM1D, ATG13, TJP3, NHLRC3, MPRIP, LRRC7, CLPX, IL5, HAUS5, PISD, STK10, ADGRB2, RARG, PODNL1, MFSD12, VTA1, NPIPB11, GRB14, ADAMTS1, LMNTD1, TMEM18, HNRNPK, E2F3, COX16, BARHL1, FRMD4A, ARHGAP26, XRN1, LCMT1, MS4A10, ISOC2, MACF1, POFUT1, BICRA, RNF103, TGFBI, INTS10, ZNF777, METTL21A, PKIG, TXNRD1, PARVA, NUP155, CDH13, NOXO1, CECR2, SLC12A3, CHD1, PSMF1, KLF15, OSTM1, CPSF6, GALNT4, DOK2, NCF4, CHD6, TMCO4, MYCBP, BAIAP2, OR7C1, ABHD17A, ADGRG3, THUMPD1, MED27, ELMO3, GRIK3, NKD2, PRSS16, STEAP3, SLC24A3, SF3A3, ASB1, SIM2, MAX, MTMR7, OPA1, PXDN, RPS6KA4, NCR1, ATP6V1G3, SHB, AAGAB, DUSP21, RHBDD2, TH, SH3BP2, ZFYVE16, DNAH6, TBX10, INPP5B, DUSP14, FCGR3A, DNTTIP1, GALNT10, CHCHD3, NKAIN1, EXOC1, TNFAIP3, VGLL4, PTPRE, TET1, CYRIA, EMC3, HEY2, TMEM250, RCAN1, CYP17A1, BCAS1, TPM1, PARN, WSCD1, RGL4, PACSIN2, AIMP2, PACSIN1, ARSJ, BMPR1A, UPK1B, SLCO4A1, PGBD5, NEK8, MOB3A, RNASE4, SIPA1L3, TRA2A, FNIP2, STX2, SERPINA11, OSBPL11, FOXJ3, SHQ1, ELOVL5, DPP9, GGT7, TNFAIP2, CSTF2T, MEX3B, RASGEF1B, CALM1, SLC38A9, SERPINF2, GRPEL2, ELOF1, FOXJ1, GMEB2, NDFIP1, KYAT3, NFATC1, ORMDL3, ZCCHC24, SCGN, PKD1, AURKB, MRS2, RDH12, ST6GAL2, CDH23, PARD6G, SLC35E2B, GPER1, GRAMD2B, MTTP, AHNAK, ARPC1A, GATA2, SLC44A2, VAC14, DRG2, MAPK4, KIAA0513, PCDH1, CLIP2, WDR11, PCIF1, ITGB4, MYO3B, GNB2, COPS7B, OR1M1, DPEP1, KPNB1, GNGT2, SOX6, TMC1, NDRG4, DLG5, INPP5E, NR3C2, KCNN4, MCEE, SAMD8, LONP1, MPST, IFFO2, PSMD2, PTK2, SORBS1, RS1, KCTD21, AARSD1, CLEC17A, SLC4A9, GPATCH1, TENT4A, ZNF706, TBCD, ASPSCR1, RGS10, TP63, NCCRP1, EDEM3, RNF41, GPHRA, ZNF266, EDARADD, ETV6, HMGCR, NOMO3, KCNK17, SOAT2, CRKL, AP2B1, CD300LG, CDH4, CBR4
Column: oncotarget-07-72571-s003.xlsx-MACs_peaks_selctsi_no_homer-Unnamed_13
Caption: DEG set (363 genes detected with adjusted P > 0.05, fold change > 1.5; **Supplementary Table 2**)

Genes (1722): CLPSL2, SCN1B, GPX1, PTH1R, PLXNC1, PPP1R7, RHBDL1, ABCA7, CCDC74B, BANF1, ZNF668, ART5, HIPK2, F3, TRADD, SLC25A15, NF1, DPYD, ATXN1, IER5L, ZNF883, IZUMO4, TRAPPC2L, CENPF, TMEM131, CDC37L1, TSSK6, COMTD1, TEX264, MRPL41, TAF10, PLPP7, CFAP410, CRABP1, ZFHX4, NPDC1, GLI3, PER1, EFR3A, CDC42EP5, SCAND1, NOXO1, ISOC2, TEX15, SRPX, KRTAP19-1, TRAPPC5, PACSIN3, SPIN4, NOP53, MARCKSL1, PSMC5, TIMM13, LARP6, ZNF845, NRTN, NPB, PIK3R2, EPHA10, NSRP1, ESRRA, MAP3K11, TRABD, TIMM29, RGS19, FBXO2, YJEFN3, EMP3, ID1, MSRB3, MAPK6, FIBIN, RASA2, GATA6, RABAC1, NOL4L, CELSR2, KIAA0586, BBLN, RNPEPL1, DNAL4, PPP6C, GOLIM4, SYNJ1, ZNF397, G6PC3, SALL3, RPRML, TNNI3, C8orf34, DOK3, G0S2, IL32, ALDH16A1, TIGD5, DUSP9, EPS8L2, SH2D3A, CIMIP2A, VLDLR, RPL11, DCTPP1, HSPB1, A1BG, POLD3, RREB1, FOXN3, ZNF14, ESF1, GNMT, ATP5ME, ULBP1, PDLIM2, ULK1, ZNF638, UPP1, PRDM5, THAP6, HES4, SMC2, CARD19, SELENOW, ZNF70, SPR, NTMT1, NUDT22, NOP10, ATN1, LRP12, ROMO1, OSR1, CCDC124, FZD9, PHLDA3, RBMX2, FBXO48, ANKRD18B, OXLD1, SLC33A2, H2AC16, UHMK1, TMEM102, TMEM205, RABGGTB, STARD10, ZNF480, POLRMT, CMTM4, SYNGR4, ANKRD54, GCHFR, ERO1A, TMEM129, GPR63, CWC22, PGBD4, PSMD8, IRS2, PSEN2, FCSK, RPP25L, EP400, SH3PXD2A, RNF208, PACS1, FUT4, LRRC73, RNF217, C1QL1, BIN1, BRSK2, ZNF25, GBX2, NUDT16L1, DPCD, CRACR2B, UBE2D1, RRP9, GRK5, PSMA4, DUS3L, RBMS1, CNTNAP1, ECE2, ARMC1, MAMDC4, DPH3, IGDCC3, HSP90AB1, SPATA2L, RPS27A, SLC67A1, HIPK3, RPS18, RASL10B, NEDD4, VCPKMT, AMMECR1, PLAU, AURKAIP1, KCNG1, ASAP1, PDE10A, PKP3, FAM161A, CASTOR1, TMC6, POLR2J3, SLC35F5, CDKN2A, CRB3, ETNK1, TMEM94, MTX3, TLX3, ONECUT2, C1orf122, SOX9, KCTD11, TTC7B, RASL11A, PLLP, DIRAS1, GPATCH4, MYPOP, LATS1, AZIN1, SOX6, PUM3, S100A4, CNOT4, MNS1, TMEM161A, RECK, HECTD4, GUK1, PRRG4, GPALPP1, FLYWCH1, MATK, NEMF, PYCR3, CIRSR, BCAS4, UBN2, PHC3, SRRM2, GAMT, CPD, PPP1R3C, WNT5A, TTC1, IK, CLMN, ABHD8, CD109, RPS19BP1, DNAJC28, ZNF837, GET4, TET3, ZNF205, GOLGB1, SDK1, DNPH1, FLYWCH2, SCLT1, WDR37, MNX1, SNAI1, ATAD3A, NDUFB2, NOTCH3, DCP2, CYB561D2, RBM43, SMOX, SEMA6D, ZNF428, CRY2, FNDC10, MIDN, UBE2A, PPFIA3, PRX, GPRC5C, DNAJB9, ENHO, MAPK8IP2, BICRAL, BOK, CA12, ZNF420, RPS2, RBPMS2, LATS2, ASPH, B4GALNT4, SLC25A48, MFAP1, SLC6A6, SPATA20, HSPA1A, MACROD1, IL1RAP, ZBTB42, CPEB3, MAFK, CDON, FKBP8, MAP1LC3A, PRRX2, PPIL4, TMEM54, MCRIP1, CYBRD1, SNRPD2, CARMIL2, SLC52A2, RILP, INHA, KLC3, PMS2, SPEG, CTNNBL1, KCNIP3, GABPB2, GATD1, OSMR, BAD, OPN1SW, SH3GL1, NKX2-8, DEFB131A, ITGA8, CNFN, TGFBR3, PTGES, NHP2, CNRIP1, FAT1, ARPC1B, CRTC1, MZT2A, CCND3, MRPL55, SPRN, ZNF836, DMRT3, MXRA8, FCHO2, CEP112, CCNQ, GJD3, NEURL1, WIPF3, SAPCD2, IPMK, C5orf24, ENTREP2, RASL10A, BCCIP, ANKRD16, MINK1, MESP1, FBXO6, TP53INP2, HAUS7, PKD1, SGCB, KDM6B, KCNJ4, ITPRIPL2, AKT1S1, KCTD17, SLK, FAM110A, VAX2, TCF7L2, BOD1, PCYT2, FASTKD4, H2BC15, TRAPPC6A, HMOX2, CLIP3, MPHOSPH10, WDR4, SPHK2, FDX2, C2orf69, SMC4, GPR135, ZFP36L2, RNF6, RPUSD1, ACD, EDF1, UQCC4, MAP3K2, MOB1B, GNL2, GSTP1, PALM, ZNF628, ESRP1, SSNA1, CERS4, PC, METTL26, TPD52, MRPS26, MAP6D1, GPATCH11, HYCC2, ZNF107, DDX21, TRMT61A, BEX1, DLL3, HRK, SVBP, SLC27A4, JUNB, ZNF195, UBTD1, RPRD1B, SH2B2, MET, NTHL1, ZNF736, PRTG, NT5C, RRP36, TMEM141, CBX7, TXNIP, NICOL1, KIF3A, FBXO11, PIK3CB, PIP4P2, BRCA2, TMEM160, RANBP1, DLGAP4, ADAMTS8, RNF166, CENPK, BMAL1, VAX1, RAMP2, BATF3, LIN7C, BDP1, NEURL1B, PPFIA4, BRMS1, SRGAP1, ATAD3B, MRM1, PRRC2C, RPS5, CCDC85B, INHBE, ELK4, TSC22D4, CHPF, PDIA2, AJM1, CHCHD10, SKAP2, AKAP5, SLC12A9, PHF13, INSM1, SMPD2, UPF2, HOMER3, FAM241B, SNW1, OLIG2, SNCB, RUNX1, ZFHX3, MPV17L2, MTCL2, TIMP2, ADRA2C, PHLPP2, DEDD2, CCDC12, LCOR, NACC2, NDUFB8, LRRC61, CCDC47, CLIP4, HSPB8, BCL6, WNK2, BCL7C, ACOT7, PTPRCAP, NMB, EPHA8, ZNF682, NHERF1, CCDC186, B9D2, FOXD3, CSNK1G2, HSD17B10, HSPBP1, SLC35A3, C19orf81, ALPL, SPEN, NALF2, UTF1, TMA7, LRFN3, SLC39A3, AKAP11, TPGS1, MAPK8IP1, SYTL2, ERF, MAN2A1, TLE2, HSP90AA1, CCDC86, PUSL1, TSSC4, OST4, XRCC4, SUMF1, SSH2, DPP3, MSI1, HRAS, PES1, EIF5A2, TNRC18, SSBP4, DLX2, TRIP11, CALCB, RIPOR1, PTPRK, HBQ1, INSIG1, RAPH1, NDUFA3, GLYCTK, ADAM19, PITX3, KTN1, TRUB2, ITGA4, C19orf25, FOXF1, BCORL1, SLC27A5, RAB13, RRP12, PRR12, NOL10, UBALD1, ADAP1, CHIC1, GOLGA4, TMEM64, SYNGR2, PALS1, POLR1H, ELMO1, PRRT4, PALD1, HOXB8, MYL6B, MEIS3, TEDC1, HES6, CEP162, SOBP, RP9, TRPT1, CDC42SE2, CEBPD, PPP1R16A, NLGN2, FAAP20, HPS6, KIAA1549, EEF1B2, SYN2, AKT1, PCSK1N, NAT14, EEA1, NUP210, CMIP, CYP39A1, DPY19L3, SF3B5, TMOD3, ADSS2, MMP15, HCFC2, NCEH1, DDX10, CIB1, TMEM121, FMN2, ARHGAP45, MPG, CCDC120, ATOX1, SLC9A1, PORCN, SHISA8, GRWD1, PFDN6, PHLDA2, TNRC6C, EAF2, SLC7A11, CTU1, PCDH19, FOXF2, VN1R1, GXYLT1, LMOD1, CDC42EP2, CEP15, WASL, HFM1, RAP2C, SLC4A7, NID1, CTXN1, APRT, SNX16, SARNP, DNAJB14, TMEM158, SNAI3, SLCO2A1, GDPD3, ADGRB1, GATAD2B, PRR7, FGFR4, EGFL7, PROB1, FBXL19, PAX2, ATG14, PLSCR4, PLXNA2, NIBAN2, NDUFS8, FSCN1, ANKRD52, HSPB6, NTAN1, SKIDA1, GRAMD1B, EPB41L4B, CWF19L2, TMEM8B, UQCR11, MRPL12, WTIP, CPLX1, C2orf81, FBXL18, MAP1B, DAGLA, UIMC1, PLPP2, SPHK1, IKZF4, SAC3D1, DMRTA2, SLC40A1, YLPM1, NGRN, ZNF771, NEXN, TUBB2B, DNAAF3, RADIL, DDT, NUCB2, THSD4, ZMYND11, TRIP6, COXFA4L3, AP5Z1, RESF1, TMEM184B, PRAME, MZT2B, AGO4, NSMF, BRME1, CCDC18, SZT2, GALK1, SLC30A7, ATXN3, SOWAHD, MRPL36, PKD2, EVA1B, SLC25A39, TUBB3, NANS, TCEAL4, NHERF2, ACCS, KBTBD2, TEX9, RNF44, HOXA4, BMAL2, S100A2, ARRDC1, ZNF219, EIF4EBP2, ASXL3, ZNF573, COPS9, THEM6, NOTCH2, LOC728743, PUS1, PPP1R14B, ADAM9, PLEKHA1, TAF1D, KLRG2, SOX18, CDK6, MYBL1, BAHCC1, HIPK1, CTU2, ISG20, AFF1, SCAMP5, KRTDAP, SULT2B1, SEL1L3, ABTB1, IFI27L2, FAM184A, TTC39B, ENDOG, TFDP1, CLBA1, RITA1, FBXW9, ACVR2B, HSD17B1, NAGLU, PRDM13, EP300, ZEB1, RRM2, SUZ12, YIPF2, RPL6, ST3GAL3, SLCO5A1, AATF, DVL1, CIC, ZNF524, SSR4, CDKL1, EFNA2, VPS36, FAM20B, TMEM150A, GCC2, CCDC34, DCXR, ARID1A, PLEKHF1, FPGS, NDUFA11, RPS25, AP1S3, GNS, SHANK3, NFIX, GLI2, NPAS1, PRMT1, CCDC163, DNAJC12, BAK1, TSTD1, HMGA1, NABP1, F12, EMID1, ZNF540, CCND1, LRP1, LRRC26, SYT14, SLC61A1, CD164, RSL24D1, ST6GALNAC2, ELOF1, IL15, NDUFB7, EIF5B, RANGRF, TCP11L1, MAP2K2, ZNF681, FNDC3A, CABP1, LSM4, ITM2B, URM1, RSBN1L, MRPL28, NCLN, RHOV, NDUFAF8, PTRHD1, ZC3H13, TXNDC16, NPTXR, CDK5, GHDC, ACSL4, SLC45A3, EIF5A, AMH, THOC6, KLHL27, APC, RIF1, PGM2L1, AVPI1, ALKBH7, ZNF367, CROT, RUNX2, HOOK3, SLC44A1, ZC3H15, HOXC8, SUCO, BRWD3, REV3L, BRAT1, SNCA, GAS2L1, H4C5, ATXN2L, MRPS12, SGTA, WDR13, LRWD1, CRIP2, TOP1MT, CFDP1, FBXW5, SPOPL, GOLT1B, TNRC6A, WNK1, DNAL1, UBXN7, NAA10, AMPD3, CWC27, KIZ, GPSM1, AKAP9, HNRNPU, C11orf96, DNASE1L2, PBDC1, REEP6, LAMP3, ETV5, RMDN2, ZNF793, ATG2A, KLHL14, SDSL, RAB11FIP2, SEMA6C, DRC8, CHCHD5, FITM2, ZMAT3, AGTRAP, TESMIN, PLXNA3, SLC2A6, NPPC, MSC, NCOR2, MYL6, UFSP1, RUFY1, PSME2, SMTNL2, ICAM5, FAF2, SMOC1, CCDC3, ITGA2, LOXL1, NDUFS5, SLC19A1, ARID4A, PDIA4, ASAP2, GNRH1, WNT3A, THOC2, MAF1, ATP1B2, SLC75A1, NOL8, NAALAD2, MPZL3, CLTB, SNPH, CEP97, PCM1, DDN, DNAAF19, PTRH1, HEG1, GDF7, CNPY1, ANKRD12, ATAD2B, CSF1, PRELID1, CERS1, NPFF, OGFR, VASH2, FAM222B, DNLZ, MAST3, DICER1, AGPAT5, KIF20B, PARM1, RNF138, MOB2, CCDC24, SLC27A1, ZNF385B, CREBRF, DDX5, PCMTD1, PSMC1, EIF5AL1, TPPP3, CELSR1, HES7, ARHGDIG, RCOR3, RPGR, FAM171A2, POM121C, LAMA5, CORO1A, PTPMT1, VPS37D, DSC3, TRAPPC14, NPTX1, LTBP4, PWWP2B, NKX3-2, CAPG, ERMAP, DEF6, CMTM7, NPAS2, CFAP36, TST, BAZ2A, TUBB6, H2BC18, ANKRD18A, TMEM134, YIF1B, HOXA3, DOT1L, FRZB, NPIPB3, TOMM20, ZNF579, TUBA4A, EMSY, CAMSAP3, MST1, AIMP2, ZNF91, STEAP2, PNMT, IMP4, WNT11, CGA, DNAJB2, B9D1, RNF32, PROCR, GPR137, SARS2, CBLL1, SERTAD2, SLC39A13, GALNT3, SATB2, GPRIN1, PPP1R12A, SLC9A6, COL1A1, NUCLEOLIN, ZNF57, LYAR, SH3RF1, RPL7, MBD3, TELO2, POLE4, CCDC181, BORCS6, FOXB1, PNRC1, IGDCC4, CLOCK, METRNL, PLEKHH2, STMN3, TET1, MFSD6, UBE2M, MLXIP, FKBP1B, ABHD17A, CNDP2, CD320, ZNF688, BICDL1, EPAS1, TIMM10, FBXL20, MIGA1, PPP1R35, LONRF1, TCF15, MTIF2, TESC, GFPT1, EXOSC4, ETV4, CXXC5, IVNS1ABP, TMED8, ZFP69, CFAP418, MPND, REX1BD, CCDC167, C2CD4C, SAMD9, GINM1, RPL7A, EPPK1, AK4, PARD6A, GPR162, MSRB1, TOMM40, TLX1, KRT8, EN1, HELZ2, DPH2, YPEL1, CMSS1, NOP58, FOXE1, PKIG, INO80E, PITPNM2, NDUFA7, WDR74, ZBTB8A, RAB33A, PRKAR1B, CLPP, CKMT1A, NFKBID, CABLES2, PEX16, CPT1C, UPK1A, SPRED1, EIF6, CA11, LRFN1, PIP5K1B, RHOD, STC1, TMEM182, ZSCAN5A, KCNQ2, RPL12, DEAF1, ZCCHC12, BEGAIN, FASN, BOP1, DNAJA1, AOC2, ZNF703, MORN2, LPP, ATP6V1F, SGO2, KAZALD1, GREB1, ZBTB18, NXPH4, KATNAL1, CYBA, SLC66A2, TRIM47, COX8A, CAPN10, RWDD1, RNF38, RFX1, PATL1, VARS1, PRRT1, EFHD2, FBXW2, CORO1B, SH2D5, SNAPC2, PDCL3, RERE, DEGS2, ADAM17, LOX, CNNM3, ARVCF, B3GALNT1, KLF2, NEFM, TNNT1, ARL4D, GADD45GIP1, ITGB8, MTX1, STK32C, WDR18, NOL7, ELOB, ITGB1BP1, BHLHE41, TNFRSF21, CCR10, CACNA2D1, ANXA1, MED12L, BICRA, LSM10, IFT38, RUVBL2, TOMM6, GIPC1, MIF, PLEKHM3, SOWAHA, MDM4, MLXIPL, PPP1R9A, CXADR, NMNAT1, SLC35E2B, SLIT3, TPRA1, MFHAS1, TMEM198, FOXK1, COQ8B, SCML2, LTV1, ZDHHC1, HSPG2, NDUFAF2, SLC29A4, MFSD12, POLH, CENPQ, DOHH, MBOAT7, MFAP3, TCIRG1, DRD4, CITED4, HMX1, EPG5, CARF, RELB, POLR2A, FAXDC2, RPS6KA5, SELENON, VMA21, TRIM59, PITX1, APBA3, KIFC3, RPS14, TCEAL9, PLPPR3, EMC6, KLHL20, RRS1, MKX, NDUFS7, E2F7, LRP3, TBL3, COL5A1, SP5, LSM3, ATP6V0E2, ACAA1, YIF1A, ATP5F1D, METRN, MATN2, TRIM36, FARSA, IRAK1, ZDHHC11, FAM50A, KLF11, RFX7, FBRSL1, COL9A3, YDJC, STAG2, TCEANC, QPRT, OPHN1, CASP8AP2, CDC34, SOX8, GINS4, SEMA5A, PTP4A1, SAP25, PIEZO1, CALHM2, MRPL23, CBFB, MIA3, SLC4A4, LRRC4B, OTUD4, SPCS3, PSMB10, ELOVL7, BCL2L11, GPR137C, MICOS13, ATRX, NOTCH1, EFNB3, DGCR6L, USP2, ANKRD39, RPS21, GEMIN7, CEP128, SEMA6B, SURF2, PIERCE1, SERTAD1, SYP, PPM1J, MEGF9, H2AC8, CDIPT, LZTFL1, ZDHHC24, NRXN3, LY6G5B, CCDC112, FHIP2A, GATM, SH3BGR, ADAMTS7, CXCL12, PTBP2, MCAT, NSMCE2, SIX4, NUDT18, SLX9, NME3, PEX39, UBL5, LAMTOR4, TKT, GDAP1, RPS27, ZFP36L1, ARMC6, PRELID2, ZNF264, KLHL28, GCAT, COMMD5, C1QTNF6, H2AC25, MBD6, NRBF2, TPR, AUTS2, HPCAL1, STXBP5, AGPAT2, WIPI1, NUBP2, ZNF865, TMEM161B, TSPO, CNOT6, BCL3, GDPD1, MRPL4, SH3BP5, AAK1, MDC1, KREMEN2, CAMTA2, TMEM87A, NTN1, LRRCC1, SMC3, CIAO3, PRKAA1, ZNF48, ADRM1, NFATC2IP, TP53INP1, KHK, GEMIN6, S1PR1, SLC43A2, HCFC1, PRPH, YOD1, SIN3A, TAMALIN, NUDT17, FNDC3B, CCL2, CLSPN, FAIM, PPM1N, RNF126, LMTK1, GPS1, FAM13B, TEDC2, TSR3, KRABD2, DEK, UBE2W, NFIC, COX14, BMP3, NKD2, HIC1, ENDOV, RBP4, YBX2, CHLSN, IFRD2, RPL23A, NUDT8, TUBA1A, PIN1, PTDSS2, SETD1B, RCOR1, GGT1, PCMTD2, TULP4, RAB12, CEBPZ, FOXP4, ZFYVE28, RTN4RL1, POLR3H, FZD5, OLIG1, MRPS34, ARMC5, HP1BP3, TMEM267, TIMM17B, OTUB1, JAKMIP2, IGFBPL1, SCARF2, LY6E, SIVA1, TRMT112, SCAF8, ZNHIT2, ALG10B, NR2F6, PLOD2, DUSP15, GMPR, NOSIP, HEXIM2, NUPR1, ENPP5, LARP7, SIRT6, PHACTR2, DEF8, NDUFA1, NHLRC3, WDR31, ASGR1, RPS19, NAXE, ROBO2, PLAG1, B3GNT4, ZMAT5, CHAMP1, SCAI, DNMT3B, ADAM12, CFD, TSPAN10, FAM114A1, TDG, SPSB4, CD70, NDUFA13, NME4, NR6A1, SNTB2, ERICH5, NAV1, SCNN1D, ZNRD2, ENKD1, SPTBN4, SLC39A4, NKAIN1, HSD11B2, TIA1, MRPL48, LEO1, CLDN3, PTGES2, MTMR9, PAXX, LRMDA, MAPK15, ADA, RHOC, KPNA5, RSF1, ZNF678, UBE2S, RPS11, MFSD2A, NUFIP1, MZT1, PURB, STX8, OGFOD2, KISS1R, PYGO1, NSA2, DNAI3, CEP290, SEC16A, WWOX, B4GALT6, FAU, VSTM2L, ARHGAP33, SHKBP1, CCNE2, ITPR1, ARF5, ZMIZ1, USP16, CELF2, SDHAF1, ENPP4, ZFPL1, FHIP1A, RPRD2, SP9, PLAGL2, RPL18A, FOXH1, ZNF417, DUSP19, BTBD2, SLC44A5, ZNF787, IGFBP4, SEC24A, MAN2B2, SORL1, DUSP23, TRIM7, POLR2E, DDX49, SERINC2, PXMP4, FOXQ1, PHTF2, STX4, TMEM108, ATP5PF, CCDC78, BOLA3, RAVER1, PHF3, OAF, POLR3GL, BLVRB, LSM7, AHDC1, NFIB, INSYN1, ZRSR2, KANK3, RPL31, DMKN, FOXRED2, SEC61B, NAPG, PHACTR4, PPIG, KLHL3, KCNJ2, ZNF444, MBLAC1, GLI4, ZNF414, AGRN, RILPL2, ACBD5, STK26, TSPAN4, SDF2L1, MIEN1, TAF4, NR1I3, SRCAP, BHLHA15, BBC3, TTYH3, IGIP, CGREF1, LRFN4, POM121, ANKRD9, STRADB, TMEM245, UTP14A, ADAMTS17, PROSER3, PFDN2, JMJD8, NOC4L, RPS28, MAST4, TUBB2A, ZNF358, SNAP25, FAM111B, DENND2C, N4BP2L1, PGLS, DYNC1LI2, PLEKHJ1, FAM174C, PROX1, DPP7, REEP3, UQCRH, CPEB2, KCNQ1, SIX2, MIIP, RHPN1, RTN4RL2, ARHGAP22, DEXI, GREB1L, ZNF593, H2AC6, SIGIRR, CERKL, SHISA3, KIF18A, DLGAP5, H1-10, CD46, JUND, JOSD2, SP2, HAND1, ZP3, FAM131A, ADGRG2, HECTD2, DBNDD1, CMPK1, FKBP10, CDC42EP1, CSDC2, UQCC5, SELENOM, PTAR1, ABHD3, TMEM87B, ANKRD26, PUS3, DEGS1, TUBB4A, ZXDC, SLC35E4, CTBS, ATP8B2, HDHD5, GBE1, LBX1, ATXN2, HAGHL, MCRIP2, RAMP1, RUVBL1, NOL9, RELL2, BCL9L, THAP4, CNTRL, CILK1, PRR19, PANX2, BARX1, HELZ, ITPA, MPST, ZNF146, H2BC21, CNTN4, RPL29, TNRC6B, KPNA3, ANTKMT, DOCK4, SPNS1, MRPL54, GALNS, DNTTIP2, DENND6A, ESCO1, NUFIP2, LENG8, CEMIP2, BPTF, SAMTOR, POLR2F, NOP16, NMRK2, GTF2I, UPF3B, FBLL1, CYSRT1, STYX, WIPF1, CENPE, ADAM10, SNX2, PPP4C, SGTB, KCNH3, COPE, TMEM229B
Column: oncotarget-07-72571-s003.xlsx-MACs_peaks_selctsi_no_homer-Unnamed_15
Caption: DEG set (363 genes detected with adjusted P > 0.05, fold change > 1.5; **Supplementary Table 2**)

Paper: PMC5340127 (part 2 of 2)
